Paper: PMC13653862
Source: Rummagene, which extracts columns of genes from supplementary tables. Genes are given as human symbols even where the study used another organism, and not in the table's order.

Column: v1.xml-Table_1-Gene
Genes (10): ACTB, B2M, CRP, GAPDH, HPRT1, IL6, IVL, MMP8, MMP9, TNF
